Paper: PMC6307458
Gene lists read by software from the paper's tables and supplementary files (Rummagene). Names were converted to human gene symbols, whatever the organism studied; row order is not kept.

Column: fimmu-09-02966.nxml--Gene_name
Caption: replicate 2∧ΔΔCt values of each gene. For subsequent mRNA experiments comparing inhibitor groups (Table **3**)  Effect of CPP-based or small molecule inhibitors on IL1β induced gene expression changes in myometrial cellsOXTRMMP9IL1AIL1BTNFIL16IL18ICAM1CXCL2CXCL6CCL2NFKB1NFKB2RELANFKBIZPTGESCOX2
Genes (17): CCL2, CXCL2, CXCL6, ICAM1, IL16, IL18, IL1A, IL1B, MMP9, MT-CO2, NFKB1, NFKB2, NFKBIZ, OXTR, PTGES, RELA, TNF
